Gene lists read by software from the paper's tables and supplementary files (Rummagene). Names were converted to human gene symbols, whatever the organism studied; row order is not kept.

Genes (35): ACTA2, AXL, B2M, BACH2, BTLA, CCL16, CCL17, CCL5, CD1A, CD2, CD4, CD40, CD83, CD8A, CDH5, CLDN3, CLEC4C, CMA1, CXCL10, DDX4, EFNB3, EVI2B, FGFR3, FOXF1, GPR146, HLA-E, IDO1, IFNG, IL12RB2, ITM2C, KLRC1, PDCD1, PMCH, PRF1, VSIR
Column: mmc4.xlsx-Sheet1-Unnamed_1

Genes (33): ACTG2, BANK1, CCL22, CD19, CD1E, CD226, CD274, CD38, CD58, CD68, CLDN7, CXCL13, CXCR3, FAP, GATA6, GZMA, HLA-A, HSD17B11, IFIT1, KLRF1, LAG3, LAIR2, LAMP3, MS4A2, MYC, PLAT, SELP, SOX17, TBX21, TMPRSS6, TP63, TPO, VSIR
Column: mmc4.xlsx-Sheet1-Unnamed_2

Genes (30): ADAM12, AHR, BLK, CCL1, CCND1, CD160, CD209, CD27, CD70, CD8B, CLDN4, CLEC5A, CTLA4, CTSC, CXCR5, GZMB, HLA-C, IFIT2, KDM6B, LGALS9, LOXL2, SMAD2, SOX18, SOX9, TAP1, TCF12, TGFBR2, THEMIS2, TPSAB1, WNT7B
Column: mmc4.xlsx-Sheet1-Unnamed_3

Genes (24): ADAM19, BTLA, CCL13, CD244, CD28, CDH1, CXCL10, CXCL2, CXCR6, CYBB, GLYR1, ICOSLG, IFIT3, IL3RA, LAPTM4B, LGMN, MEGF9, PDCD1LG2, ROR2, STAT4, TEK, TNFRSF9, TWIST1, VEGFA
Column: mmc4.xlsx-Sheet1-Unnamed_4

Genes (20): CCL14, CD274, CD38, CD40LG, CD79A, CNN1, CXCL13, FUCA1, GATA3, HLA-DQB1, ICOS, IRF7, MNDA, NECTIN3, PLAUR, SLAMF1, TAGLN, TFRC, VIM, ZEB1
Column: mmc4.xlsx-Sheet1-Unnamed_5

Genes (21): AIM2, CD79B, CD80, COL4A1, CTLA4, CXCL9, F5, GPNMB, HLA-DQB2, ICOS, IL12RB2, IL26, IRF8, ISG20, NLRP12, RNF145, TGFBR3, TNFSF14, TWIST1, TWIST2, ZEB2
Column: mmc4.xlsx-Sheet1-Unnamed_6

Genes (19): CCN2, FCRL1, GNLY, HAVCR2, HLA-DQA2, HS3ST2, IL11RA, LILRA4, LTA, MMP7, MX1, NETO2, PADI4, PDCD1LG2, SLAMF1, TIGIT, TNFSF15, WNT5A, ZEB1
Column: mmc4.xlsx-Sheet1-Unnamed_7

Genes (18): ADAT2, CCL11, CSF2, CTPS1, FCRL3, GZMB, HLA-DQA1, ICAM1, KLRD1, LAG3, LGMN, MX2, PHEX, SELL, TIGIT, TNFRSF18, TNFSF18, ZEB2
Column: mmc4.xlsx-Sheet1-Unnamed_8

Genes (16): CD70, CHST2, HLA-A, HVCN1, IFNG, IL4I1, IRF4, LAIR1, MMP9, MX2, PLD4, RFLNB, RSAD2, TNFRSF25, TNFSF4, TRANK1
Column: mmc4.xlsx-Sheet1-Unnamed_9

Genes (15): CTLA4, CXCL9, FSTL3, HLA-DMA, IL12A, IL33, PRKCQ, PTCRA, RALGPS2, TIGIT, TM4SF19, TNFRSF4, TNFSF10, TNFSF8, TNFSF9
Column: mmc4.xlsx-Sheet1-Unnamed_10

Genes (10): ANXA1, CXCL12, FCRL5, HLA-DOB, HSPB1, ICOSLG, IL12B, NFE2L3, TNFRSF8, TNFSF9
Column: mmc4.xlsx-Sheet1-Unnamed_11

Genes (9): CXCL10, HLA-DRB1, IGFBP3, IRF1, KIR3DL1, LIMA1, SIRPG, TLR2, TNFRSF9
Column: mmc4.xlsx-Sheet1-Unnamed_12

Genes (9): BMPER, CD86, HFE, IL1R2, LPXN, PLA2G2D, PRF1, PXDC1, TNFSF14
Column: mmc4.xlsx-Sheet1-Unnamed_13

Genes (8): BMP8A, HLA-B, ICOS, IL2RG, ITGA2, PDCD1, SEMA7A, STAT1
Column: mmc4.xlsx-Sheet1-Unnamed_14

Genes (8): CCL5, CXCL11, HLA-DRB5, HSDL2, LAIR1, MX1, SH3PXD2A, TBX21
Column: mmc4.xlsx-Sheet1-Unnamed_15

Genes (7): HLA-DOA, HMOX1, HTATIP2, IL21R, LCK, TAGLN, TNFRSF8
Column: mmc4.xlsx-Sheet1-Unnamed_16

Genes (7): CD276, FKBP1A, HLA-DPB1, IL17B, TGFBI, TNFSF15, TRAF3IP3
Column: mmc4.xlsx-Sheet1-Unnamed_17

Genes (7): CD86, HLA-DRA, TIGIT, TIRAP, TNFRSF14, TNFRSF9, TNS1
Column: mmc4.xlsx-Sheet1-Unnamed_18

Genes (6): CCR8, IDO2, IL33, ILF2, MAL, TPM1
Column: mmc4.xlsx-Sheet1-Unnamed_19

Genes (5): CD276, CX3CR1, LILRB1, LTA, PTGES
Column: mmc4.xlsx-Sheet1-Unnamed_20

Genes (6): CCR8, CD40, DOK2, HLA-F, SLC35F2, TNFRSF12A
Column: mmc4.xlsx-Sheet1-Unnamed_21

Genes (6): CD6, HLA-G, IL21R, SCARB1, TNFRSF4, TNFSF12
Column: mmc4.xlsx-Sheet1-Unnamed_22

Genes (6): AHCYL1, CD14, CSF3, HLA-DMB, PAG1, TNFSF14
Column: mmc4.xlsx-Sheet1-Unnamed_23

Genes (6): BLNK, HHLA2, HLA-DPA1, LAX1, SOCS2, TNFSF4
Column: mmc4.xlsx-Sheet1-Unnamed_24

Genes (5): BMP3, CD244, ETV7, IFIT3, PLEK
Column: mmc4.xlsx-Sheet1-Unnamed_25

Genes (5): BCL2L1, CD274, CX3CL1, PIK3CD, RETNLB
Column: mmc4.xlsx-Sheet1-Unnamed_26

Genes (5): BMP5, HAVCR2, IFIT2, RRAGB, SLAMF1
Column: mmc4.xlsx-Sheet1-Unnamed_27

Genes (5): ACSL4, CD27, CXCR2, ISG15, XCL1
Column: mmc4.xlsx-Sheet1-Unnamed_28

Genes (5): BTLA, CHRNA6, GPR171, OAS2, TNFRSF10D
Column: mmc4.xlsx-Sheet1-Unnamed_29

Genes (5): BATF, BMP2, LGALS9, REL, XCL2
Column: mmc4.xlsx-Sheet1-Unnamed_30

Genes (5): CXCL14, LAX1, OAS3, TBX21, TMIGD2
Column: mmc4.xlsx-Sheet1-Unnamed_31

Genes (5): ADPRH, CCL28, CD2, CD28, CD44
Column: mmc4.xlsx-Sheet1-Unnamed_32

Genes (5): CD48, CD53, CXCL3, PPARG, TNFRSF4
Column: mmc4.xlsx-Sheet1-Unnamed_33

Genes (5): ANKRD10, BMP6, BST2, KLHL6, TNFRSF25
Column: mmc4.xlsx-Sheet1-Unnamed_34

Genes (5): CCL21, CD274, CD40LG, OAS1, SLAMF6
Column: mmc4.xlsx-Sheet1-Unnamed_35

Genes (5): ADORA2A, CASP1, CD40, CXCL9, NOX1
Column: mmc4.xlsx-Sheet1-Unnamed_36

Genes (5): CCL23, LY75, PLA2G2A, SIT1, VTCN1
Column: mmc4.xlsx-Sheet1-Unnamed_37

Genes (5): CD160, IFIT1, IL6, NPTN, TNFRSF4
Column: mmc4.xlsx-Sheet1-Unnamed_38

Genes (5): CD44, CD79A, IFITM3, SSTR3, TNFRSF18
Column: mmc4.xlsx-Sheet1-Unnamed_39

Genes (5): CD247, GRSF1, IL17RD, IL1RN, TNFSF18
Column: mmc4.xlsx-Sheet1-Unnamed_40

Paper: PMC11168393
